Source: Rummagene, which extracts columns of genes from supplementary tables. Genes are given as human symbols even where the study used another organism, and not in the table's order.

Genes (21): SOCS3, CISH, CEBPD, BTG2, IER3, NAMPT, HMOX1, CCL2, MRC1, TIMP1, SERPINE1, IL1R2, GADD45B, S100A9, MYC, JUNB, ADIPOQ, ZFP36, PTX3, STAT3, SELE
Column: fmed-11-1343281.nxml-Table_3-Gene_name

Genes (329): GCK, SDC1, HK1, ADH5, PPP2R5D, LCT, PRXL2C, EXT2, MDH1, PRKAG1, IFNG, EIF6, ARL2, SIRT6, PKM, TPI1, NUP88, GALK2, DPYSL4, PRKAG2, DEPDC1, PCK2, PDHB, ZBTB7A, SLC25A10, TPBG, NCOR1, STMN1, BPNT1, KIF2A, GPC1, SAP30, LDHB, NUP43, ADPGK, IER3, DLD, TGFBI, RANBP2, GNPDA1, AAAS, ENO1, NUP98, MED24, SEC13, CHST12, SLC35A3, P2RX7, PC, PKP2, PFKP, SRD5A3, FLCN, ACSS1, BPGM, NUP153, NUP188, TPR, IL13RA1, GPC4, VLDLR, MIF, SLC4A4, GAPDH, PDHA2, PDK3, ENO2, LDHAL6B, EP300, STC2, HDAC4, PMM2, PDHA1, EGFR, ME1, ANGPTL4, PFKM, NUPR1, NUP205, GLRX, PPP2R1A, PKLR, PFKFB4, CACNA1H, ENO3, ALDH9A1, CBFA2T3, PLOD1, B3GAT1, PGM2L1, MPI, HDLBP, NUP93, NUP107, B4GALT4, TALDO1, NDUFV3, NDC1, PLOD2, AURKA, P4HA2, BIK, CD44, IGF1, CITED2, HAX1, SLC37A4, ISG20, G6PD, ADH1C, QSOX1, NUP160, ALDH3B1, LDHA, SOD1, TXN, GYS1, NDST3, NUP210, PGAM4, ALDH2, PSEN1, RPE, SLC25A13, PPIA, KDELR3, CENPA, CHST4, SDC2, POLR3K, PGAM1, PFKL, GAPDHS, CDK1, B3GNT3, CHPF2, ADH1B, HOMER1, GPD1, ADH1A, CHPF, PAXIP1, G6PC2, MIOX, RPTOR, CHST1, UGP2, CTH, PRKAA1, OGT, B4GALT7, TIGAR, ECD, EFNA3, APP, ALG1, ARPP19, ALDH1A3, NUP155, VEGFA, IDUA, LDHAL6A, POM121, PPP2R1B, DSC2, B4GALT1, GUSB, NUP37, TKTL1, PFKFB2, GPC3, CASP6, NUP35, GCLC, GOT1, NSDHL, NUP85, AK4, FBP2, CLDN9, GMPPB, RRAGD, ALDH7A1, PYGL, GMPPA, GLCE, TFF3, COL5A1, FUT8, ABCB6, PHKA2, ME2, ADH6, PPFIA4, PPP2CA, ALDH3B2, VCAN, PGK2, RBCK1, GFPT1, SLC4A1, PGLS, TREX1, IGFBP3, INSR, GAL3ST1, XYLT2, PGK1, B3GAT3, PRKAA2, IRS2, TPST1, PGM2, LDHC, DCN, GOT2, LHX9, INS, ZNF292, HSPA5, SOX9, AGRN, AK3, MXI1, PFKFB1, NUP54, EXT1, ADH4, ARTN, ADH7, ACTN3, B4GALT2, G6PC1, CLN6, MET, NUP50, STAT3, PFKFB3, GIT1, PRKACB, HK3, PAM, GNPDA2, NUP62, NASP, CXCR4, ALDH3A2, ARNT, NUP133, PGAM2, B3GALT6, HS6ST2, MDH2, ZBTB20, SPAG4, NOL3, IDH1, SDHC, CHST2, ANKZF1, PRPS1, GALM, ALDOC, CYB5A, GPI, HTR2A, EGLN3, PPP2CB, CLDN3, LHPP, ALDH1B1, ACSS2, PSMC4, AKR1A1, P4HA1, COPB2, PGM1, HIF1A, POM121C, DDIT4, MTOR, RAE1, PPARA, SDC3, ALDOA, DLAT, ELF3, HK2, SEH1L, RARS1, NUP214, ADORA2B, HS2ST1, NUP58, KIF20A, SLC16A3, GPR87, MLST8, FBP1, GCKR, PRKACG, PRKACA, GYS2, TGFA, CAPN5, GNE, MLXIPL, GFUS, GALE, FAM162A, JMJD8, PCK1, FKBP4, ANG, CHST6, NANP, MERTK, ALDH3A1, ALDOB, NT5E, COG2, PYGB, AGL, GALK1, HMMR, ERO1A, PGP, STC1, NUP42
Column: Table_1.XLSX-glycolysis-related_genes-SLC2A6

Genes (1134): TSPO, FBLIM1, CACNB2, MANBA, CDC14B, MAPRE2, PALLD, PRELID2, MYOC, GPC1, LY6E, TGOLN2, NOC4L, SCN7A, TAPBP, CHAC1, EPHB1, TAGLN, NCAM1, RASGRF2, CLEC7A, HOMER1, GINS1, HFE, UBD, TPMT, ELN, AASDHPPT, MME, NQO2, NUDT6, TLCD3B, KCND2, IER3, GBP3, TAP1, PPIG, NR1D2, RAMP1, JPH2, GBP2, CILP, RGS2, PIM3, IL4R, CAV2, MCTP2, GSDMD, ARHGAP20, CISH, IGF2BP2, IRAK3, PPARGC1B, SULT1A1, GUCY1B1, MYD88, HDC, RNF213, NEBL, STAT5A, PRRX1, TPPP, DYNLL2, HP, PTX3, DACT3, SCARA5, SLCO2B1, ENPP3, GRHL1, SEMA5A, CRBN, CBLB, SLC11A1, TPM1, BIRC3, ERAP1, FRMD5, CD274, PPARGC1A, TMTC1, PSAT1, CD47, ISLR, ATRIP, IL17RA, PLCB1, IL1RN, ITGB3, SEMA7A, PPM1K, ZC3H12A, RIPK3, SPRR1A, SERPINB9, ADCY7, ISG15, ABCA9, AMN1, PLIN4, SBNO2, SESN3, CIAO3, ZWINT, CMTR1, TMEM176B, PRKAR2B, RAB4B, TMEM119, CPEB3, PRKAA2, FAP, RPS6KA5, IL33, MYL7, FAM13A, PIM1, STAT2, MAP3K6, ITM2A, CDH19, RELB, RAP1GAP2, NLRC5, APOBEC1, BACH2, MYH7B, CCR1, WIF1, GALM, IKBKE, SLC2A1, RASSF3, CCL5, FAM78A, ADAMTS9, CASP4, ART1, HMCN1, BMP10, LRRN4, LCP2, CPXM2, TINAGL1, SLC38A3, ITGB6, EEPD1, SLC43A3, H2BC21, GRK5, NDRG4, SH3RF1, ESRRG, EFNB3, SOST, KLHL4, FKBP5, FERMT3, HILPDA, CEP128, ELK3, ACSL5, TNFSF10, FEN1, ACOT1, SLC4A3, CXCL1, NCF1, PBX1, B3GALNT2, TENT5B, LRTM1, ST3GAL1, TMPRSS13, DHX58, USP15, SYNPO2, P2RY2, REEP1, SLC5A3, CXCL5, MMP3, SDC4, PLA2G5, SLC8A1, PPP1R16B, CDKN1C, RBMX, CXCL10, IFI35, IRAK1BP1, JARID2, GCNT2, DPH5, ANXA4, KLF12, CHEK2, PARP3, KCNV2, CKB, MCC, FGF16, SLC45A3, HACD4, IRF1, RETN, SMCO1, MITD1, KHK, C4A, ADAM9, QSOX1, SLC25A26, MYCT1, PIK3R5, RBM43, TMEM176A, CDC42EP4, UBA7, TUBA4A, FEM1B, IFIT3, PLTP, CDKN1A, BDH1, TNFAIP6, IL6, AMPD3, EIF4EBP1, LMAN1L, ASB10, CYP26B1, NCF4, CXCL9, DRAM1, MYO6, TMOD1, CD300LF, B4GALT5, ARHGAP18, FCGR1A, SCUBE2, PM20D1, OSMR, CYBB, MCOLN2, CAVIN2, ARL4A, PSMF1, G0S2, SMTN, NPR3, ITPKC, TMEM252, FAH, ST8SIA4, PKDCC, DNAJB4, CYGB, TIFA, MTFP1, MAP3K8, ASB5, TNFAIP3, PVR, SOX4, LUM, MMP15, PSMB9, KCNIP2, SYNM, RNASE1, HEYL, SYNE2, SRPX2, NFKBIB, BTG1, NID2, AFF3, BID, PFKP, CD24, RFX5, SAMD9L, PLSCR4, PGS1, DAAM1, ANKRD1, MEST, PTN, VCAN, AOC3, DBN1, MID1, ECE2, SERPINF1, LGALS3BP, LRRC3B, RBP1, RUNX1T1, PLEKHH1, CCND2, PPM1A, COMP, FAS, RSAD2, CXCL11, NR3C2, HAMP, MPEG1, TPM3, OSBPL6, TLR2, MTSS1, CSNK2A1, B3GALT2, IGSF1, ZFP36, HLF, APOD, CSRNP1, GASK1B, PTPRE, CTSS, RNF207, NFE2L2, KCNJ5, NMI, GULP1, QPCT, PCSK6, PTPRJ, DRC8, TRIM21, CPXM1, LRRC17, GBP6, KCNK3, SPEG, CRIP1, FHL2, PSMB10, P2RY1, EIF6, IFI44, CHAC2, CPSF6, RHOC, MAPT, MMP14, TUBA8, MYL9, GAS2L3, JUNB, SAA2, SGMS1, RAC2, IFITM1, GADD45A, FGL2, PDE4D, SRPK2, LYRM9, LTBP4, RIGI, EGFR, GMPS, OLFML3, PLXDC2, KLF10, FGD4, FADS3, HDAC9, HEY1, PPP1R3C, CP, PPIL1, SNAI2, RFLNB, GNA13, TIPARP, SPON1, MVP, FBRSL1, TRAFD1, TMEM45B, MASP1, PODXL, PCOLCE2, DTNA, LMOD3, MAMDC2, FN3K, MBP, DNMT3A, VIT, APCDD1, PRICKLE1, TGFBI, TMC7, DBP, PARP4, IFIT2, RASD1, NUBP1, PNPLA2, GLIPR2, LBH, STEAP1, RYR3, AREL1, SLC39A14, SOX7, RRP12, MARCKSL1, RLF, RAB5C, FPR1, TMEM25, SH3KBP1, PFKFB3, PTPRD, MFAP3L, SRPK3, BCR, CEBPD, SOCS3, HHATL, C3, PTPRF, MGST1, CXCL2, COLEC11, SEMA3C, LBP, PAQR4, FAM110B, BIRC2, SLC7A2, CD207, SIPA1L2, NR3C1, SPIDR, ARRDC4, ARID5B, OASL, RWDD4, BNIP3, NHP2, TBC1D10C, LIMS1, AQP7, MMP8, TIGAR, NDUFAB1, UAP1, COL6A3, LGALS3, IDO1, NDNF, TSPAN4, SDHAF4, SYNE1, AUTS2, IRAK2, STARD9, FGF9, MAGIX, LINGO3, GCLM, STXBP6, BTBD3, ADAR, LGALSL, FBLN5, TIMP2, PTPRR, ALDH3A1, KLHDC8A, C1QTNF9, APOLD1, DUSP18, INMT, SERTAD4, PANK1, PCDH12, SKAP2, CALHM6, IFITM2, MAP1LC3B, KY, HCLS1, ECM2, CCDC141, HSPB3, MFAP4, RTN4, FBXO31, FKBP4, PILRA, HDHD3, ART5, TBK1, SLC15A3, TTPAL, GUCY1A2, DDIT4, YIPF4, CXCR4, BEX1, UCP3, TAP2, DNAJA4, LAMB3, RECK, PLXNB1, OBSCN, TSPAN13, SELENBP1, ISG20, IRF7, ARHGAP8, CSF1, MYCN, ITIH5, CSF3, MCRIP2, RASGRP3, SHROOM3, MRAP2, MRPL35, KCNJ3, ADGRD1, STAT1, MITF, COL6A1, IDNK, OGFR, DDIT4L, PAK6, PCDH18, SYN2, PRDM16, SRSF7, CX3CL1, DDIT3, ATP2B2, STEAP4, CALM3, TPM2, EBF3, SMYD1, TFDP2, ITGB2, CHD1, SMC6, ETFBKMT, NAALAD2, INHBB, OLR1, PARP9, APOE, DHRS7C, PTGFR, SYNC, CMSS1, KCND3, NAMPT, INTS6L, FAM107A, OGN, HERC6, TRAF3IP2, ADA, ICAM1, UCP2, NXPE3, TAPBPL, SPTLC2, LAMA2, ASPN, SMIM20, KCNA1, PRKD1, IQGAP2, SEMA3B, SLC22A3, MAP7D1, ATP8B1, TACC2, GOLT1B, SEMA3F, ENC1, RRAS2, SLC25A29, CSRP2, PLAC8, LITAF, ADAMTS4, SERPING1, CCNH, CYP1B1, RALGAPA2, CXCL16, SLC41A2, RND1, PLAUR, NFKBIZ, FLOT1, CLEC4E, HOMER2, RCAN1, XAF1, MIMS1, ZBP1, GUCY1A1, GPR22, EFHD1, GNPTAB, BCL3, ANKRD2, SAA1, XDH, PKIA, ACVR1B, CLIC5, LRG1, CSF2RB, SEPTIN4, IL2RG, S100A9, RBM20, RRM2B, FBLN2, DMPK, SLC9A9, SYT12, ACOT9, SLC6A6, RELL1, SERPINE1, ZNFX1, EBF1, GLUL, MRM1, RNF114, CLEC2D, STMN2, FNDC1, MSR1, CASQ1, KLHL2, MYLK4, RNF31, PPARA, SH3D19, ITGB1BP2, SCD5, CTSL, SRRM4, MPPED2, PPTC7, CACNA2D2, MRC1, AR, PIK3AP1, CMPK2, UBE2L6, NFIA, CLEC4D, SEH1L, TNIP1, KCNA5, GALNT15, UBE2G2, TCF15, PDE4B, PM20D2, IGDCC4, SDC1, GFRA1, ALKBH7, CCRL2, SYDE2, ADIPOQ, CCDC69, CNTN5, FGF12, LPIN1, GNG11, UNG, CSTB, MX2, OAS2, CPAP, TMEM65, CEBPB, CUL4B, MGP, COMT, ENTPD5, ITGBL1, LRRC59, MAGI3, ANTXR1, BST2, CCDC80, ACSM5, TMEM38A, EPHA4, GPR146, LRRC8A, COL8A1, TRIM68, TCF23, SLC2A12, TRDN, MTHFD2, NFKBIA, IRGM, CFAP69, PENK, SLC40A1, RASGRP2, GBP7, TFRC, KANK2, ACTR3B, AK4, MRS2, SNX10, MAN2A1, TOR1AIP1, DTX3L, SLC36A2, IL13RA1, PDE7A, ZBTB20, ANO4, PTPRB, ASB15, RRBP1, PERM1, SYK, HSPA4, GAS1, TTLL1, FBXO32, SPARCL1, NFIB, PKD2L2, ANGPTL2, MAFF, H1-2, THBS4, FAT4, NTF3, PLSCR2, ECSCR, PSMD13, LPIN3, SOCS2, NRP1, TMEM86A, CXCL12, FCER1G, RNF125, KMT5A, SUSD2, GPRC5B, CAPG, TIMP1, CENPF, LGALS8, STRIP2, ANXA7, CYTL1, FBXW7, CH25H, MEF2C, CLIC4, CD44, STING1, TNNI3K, ARSB, SPON2, GPC6, CIDEC, CASQ2, HIF1A, EPHX1, NTS, ENTPD1, LPXN, LIFR, ACER2, DCAKD, VSTM4, EFHD2, JAK2, GSN, KLHL30, SLC24A3, TMEM38B, TRIL, ASB2, RNF19B, CYP4B1, IRF8, EDEM1, STK26, CCL2, FNDC5, ZBTB16, GJA3, UCK2, AK1, PARP10, LCN2, FMNL2, RMDN1, TNFRSF19, COQ8B, IFIH1, GRAMD1A, ACOD1, ASPH, DDX60, OLFML1, IGFBP5, IL18BP, KCNE4, FOSL2, PNP, CCL7, NNAT, ACTA2, MATN2, GADD45B, HSPB1, TNFRSF1A, KRT222, DDAH1, TSPAN2, IGF1, NFKBIE, CYB561, RPA3, ANGPTL4, PML, PNPO, IGF2, ARID5A, PGM2L1, NDUFS4, ACOT2, SH2D5, CNDP2, PDK4, EIF4E, LOX, PPP1R14A, ABHD1, LRATD2, NTM, HSD11B1, CFLAR, LGALS9, RBM18, RTP4, MARCO, STOM, GPM6A, ABCC9, TBL1XR1, EGLN3, DSC2, FXYD5, KIF1B, FYRD1, NEO1, KIF6, MDH1, PIAS2, HELZ2, MLKL, PGF, ESRRB, SOSTDC1, PROCR, TCIRG1, DPT, IRF9, H3-3B, PLA2G7, HCK, FIBIN, DPYSL4, SACS, TRIM25, N4BP2L1, PRSS22, UPK3B, SLC25A19, NHSL1, BST1, PLSCR1, RAB3A, MX1, MBD1, DNAJB14, SELE, LIMD1, SLC44A2, PHTF2, TBC1D15, STC2, TMEM140, APLNR, FBLN1, FBXO30, CYP2E1, STAT3, WNT5A, SDF2L1, MTMR14, VEGFC, MAP4, SIAH2, CNKSR1, CFB, SYTL2, ALAS1, SLC10A6, AGMO, GPBP1L1, KIF13A, ASB4, USP18, FSD2, PTGR2, PFKFB2, HMOX1, MSN, PLP1, PPP1R14C, VEGFA, EXOC3L4, SLC2A4, MYC, HCCS, ARG1, ADRB1, PLAAT1, FYB1, TENT5A, TMEM163, MYOCD, PSMB8, CDH11, PDLIM2, FMN1, IGSF6, ANK1, PAH, PLIN2, SLC6A12, TCF21, MNDA, SPSB4, ASNS, SHISA5, CENPA, ARRDC2, SMIM14, PER1, THBS2, ALAD, TMEM243, KPNB1, JAM2, TXNIP, CNN1, FCGR2B, MYBPHL, PYHIN1, PARP14, SMTNL2, IP6K2, NMRK2, ADAMTS1, TOR3A, ASB14, GRB14, CYP7B1, ABCC3, JADE2, SMAD1, SRA1, MID1IP1, MTUS1, SELL, FABP7, ZNF445, RGCC, SLC39A6, CMTM8, FMOD, CASP12, PTPN2, SLC18B1, LRRC39, BTG2, NEK6, RGS5, PI16, RHPN2, EIF4A1, SERINC3, CTPS1, ACKR1, PITPNC1, LEPR, TMEM87B, SELP, SAMHD1, PNPLA7, IFIT1, PLXND1, TET1, EHBP1, PER3, LY6S, COLEC12, RPS6KA2, NMRAL1, SHROOM2, TNXB, PRG4, POU3F1, VTN, NEURL3, SLC4A4, BAK1, WARS1, VSIG4, PNKD, GADD45G, IFITM3, OPCML, FPR2, PTGES3L, SPHK1, MEOX2, PDE5A, PARP12, VWA5A, BCL2L1, ERCC1, SLC43A2, B2M, VCAM1, RTN4RL2, ADH1A, EIF2AK2, FGF7, ACTG2, BATF2, VGLL3, COL14A1, POSTN, PXYLP1, GPSM1, GOSR1, EFNB2, CFD, FBP1, PAQR9, TSPAN12, NFKB2, NCEH1, RAB20, GDF10, SYBU, C2, CLUH, LYNX1, CAMK1D, TMEM204, MYH11, CD83, IL1R2, ITGA8, DDX21, COL6A2, COL15A1, TLR3, AQP1, CXCL14, QKI, CD14, GDA, ERRFI1, GFPT2, PSMA5, NREP, UCP1, RRAD, UPP1, REG3A, RASIP1, CXCL13, DAXX, ITGAM, MAD2L2, CTPS2, COL4A4, EMILIN2, CXCL3, NUB1, RAI14, KIAA1217, TMEM71, CMC2, ATP8A1, STEAP2, TGM2, S100A8, PON1, TCEA3, CD38, RBM24, PDLIM4, WNK1
Column: Table_1.XLSX-DEGs-GSE44363

Genes (178): NR4A3, ZFP36, HEY2, GRAMD1B, PELI1, HBA2, CCL19, IFIT1, DEPP1, HBD, AQP4, SMAD3, VCAN, TSPAN12, PTGIS, ATP13A3, KLHL7, S100A12, TMEM182, PTX3, TUBA3D, SLC5A1, NPPB, BMP5, SAT1, HVCN1, SERPINE2, HRH2, PTPN3, MFAP5, SERPINE1, ADAM19, MRC1, TNFRSF11B, RIPK2, NEB, PDP1, PIK3R1, THBS1, PPP1R3A, FSD2, SERPINA3, GADD45B, SLCO2A1, KCNK1, HSPA1B, CISH, TIMM21, CCL18, PDK4, HIGD1B, ANKRD2, CHRM2, KCNIP2, VSNL1, IL1R2, TCEAL9, ASB11, GPAM, HILPDA, MS4A4A, OSMR, XIRP1, IL33R, NAMPT, S100A8, SPP1, C3orf52, SMCO1, PPP2R3A, ADAMTS9, CAVIN4, TFPI2, DGKD, SOCS3, COQ10A, RNF122, USP2, ANGPT2, NPPA, LSMEM2, GPR22, CCL2, C10orf71, STC1, MT1A, SLC7A5, FABP4, SYNPO2L, VIT, C1QTNF1, EFEMP1, TGIF1, CEMIP2, SERPINA1, JUNB, SLN, TIMP1, CORIN, SLC2A3, SGPP2, RAB15, CEBPD, TXLNB, SELE, FITM2, DHRS7C, BTG2, ETS2, SMYD1, HBB, PLA2G2A, MID1, FAM180A, PLIN2, DEFA1B, CP, ACKR4, BHLHE40, DIAPH1, UGT2B11, POR, TNFAIP1, HLF, PNP, SLC25A30, FCN3, ASB2, IER3, KLHL31, PYGM, NOX4, AIF1L, LRRC39, PPM1K, IL1RAP, STAT3, CA14, CCL11, MAMDC2, GRAMD4, KLHL8, HBG2, SERPINB1, MYL7, UCHL1, PPBP, GUCA1C, MLLT11, FBXO40, F13A1, TGM2, S100A9, HMOX1, ASB15, P2RY14, ADIPOQ, CYP4B1, TENT5C, PI15, TUBA3E, ELL2, MS4A6A, SIK2, CYP1B1, HIVEP2, G0S2, RRAD, SLC6A6, HAMP, RARRES1, HECW2, NREP, MYC, CHI3L1, MLF1, KLHL38, MID1IP1
Column: Table_1.XLSX-DEGs-GSE79962

Genes (57): ASB15, FSD2, STAT3, CP, MID1, SELE, PDK4, MYL7, SMYD1, HILPDA, JUNB, PLIN2, CYP1B1, SLC6A6, CEBPD, GADD45B, NREP, CCL2, MID1IP1, PTX3, DHRS7C, G0S2, BTG2, GPR22, VCAN, VIT, ANKRD2, LRRC39, ASB2, S100A9, IER3, ADAMTS9, SERPINE1, OSMR, RRAD, TIMP1, S100A8, MRC1, CYP4B1, PPM1K, HAMP, IL1R2, PNP, TSPAN12, ZFP36, IFIT1, ADIPOQ, MAMDC2, NAMPT, CISH, MYC, SOCS3, SMCO1, KCNIP2, HLF, TGM2, HMOX1
Column: Table_1.XLSX-DEGs-Venn

Genes (20): RPS18, SUPT20H, C9, C6, C12orf57, RPS19, C4A, PSMD1, C5, RPS5, PLAC8, RPS20, RPS13, RPS16, RPS15, BBS9, C2, C7, RPS17, C3
Column: Table_3.XLSX-qPCR_mRNA_level-Serial_number

Paper: PMC10910075
